Source: Rummagene, which extracts columns of genes from supplementary tables. Genes are given as human symbols even where the study used another organism, and not in the table's order.

Genes (416): CLCF1 GLYR1 ZNF385B NNAT SNX2 FREM2 CALU SDC2 GNG11 UNC13C REL PARD3 ADAMTS9 PAN2 PTPN13 CLDN4 CARD19 ZNF516 AKAP5 IDO1 ELF1 GRB7 CCDC80 OGN SLC27A6 STK3 ABLIM3 MBNL2 ZDHHC9 KRT8 PDE4D UBASH3B NXPH1 MMP14 HSP90B1 ITPK1 P3H4 C1R CLDN11 KCTD7 CNTLN NR2F2 SIX1 ANXA11 PPL PDIA6 C1QB KIF20B GNPAT MAP2 CALD1 MPZL2 UBA1 NPFFR1 RBP1 SCG2 LGALSL OAS1 FLNC MVP TADA3 PDE5A IGSF21 GOLGA4 GABRA6 TRMT9B DSP TLCD3B PHYKPL LYPLAL1 TLR3 CCDC8 CHST10 CLEC3B BARHL1 IL7 RHAG MAGT1 PECR MX1 FZR1 FAM110B IGLON5 BTK HADH FOXA2 SETDB1 B2M IFITM1 RCN1 SLC26A7 B4GALT1 SLC16A7 MTMR4 SEC62 FN1 CTNNAL1 SETX FAT2 CYBRD1 PGRMC1 PIR SCPEP1 EZR ITGB1 PTER PARP6 SQSTM1 ARMCX6 COL14A1 ANGPTL2 ERBB2 DMPK OR8B8 SLC35A1 PARP9 OC90 IQGAP1 ARPP21 PPP2R5A RASSF8 TRIM21 TCF4 RAB8A LRIG3 NR3C1 ITGAV CILK1 RNF13 PCDH12 TMEM263 TNPO2 BICC1 LZTFL1 INVS IFRD1 SLC38A1 EFEMP1 FZD7 B4GALNT1 TRIM29 NOSTRIN FCRL3 CDH10 ANP32B VNN2 NELL2 ADAM12 GRAMD1A ADD2 DYRK2 CLDN8 HIVEP2 ARL2 SLC7A2 EEF1A2 PSME2 MXRA8 CALR TFPI RNASEL B3GALT2 SNAP23 ITPR3 PSME1 ANGPT1 TENT5C IFIT3 FGD6 MOV10 IFIH1 TM4SF1 GJA1 IL18 GET1 FBN1 ERAP1 KCNJ3 NEMF EIF5B ZNF641 PCDHGA2 RGS1 PKP2 ENPP1 PRDX4 STAT2 CCDC25 ECE1 TES GRIN3A ATP1A2 VAMP8 CALCRL CYB5A LYVE1 TIPARP SIX4 C7 FAM114A1 RPAP3 IFI44L TAB3 ARHGDIB DDX60 FKBP14 ALCAM SLC4A4 PTGS1 FYCO1 EXOSC10 ARMH4 TM7SF3 LHPP FYB1 CASP4 MED29 SLC30A3 TMEM63A OR5K4 MFSD2A ZNF629 SEMA3B CRYBB2 PRDM5 ACSS1 FGD4 PARP14 RBMS1 P4HA1 EPHA5 NMI RAI14 TMEM176B SCAF11 ABL1 CREB3L2 HEXB SWAP70 TRAM1 LAMB2 TGFBR1 CEP70 USP53 RTN1 IGFBP2 IFNGR1 IL21R IFIT2 CTNNA1 CHMP4C RRBP1 PTPN21 STX1A PRSS35 PLA2R1 MYO18A AHCYL1 PARP3 VEGFD ANXA5 LY6H ANK2 AASS MRC1 TRIM58 C19orf53 BMP1 KIT FBN2 CARD6 BBS7 SACK1B EEA1 LAMP2 PLEKHG3 SOAT1 CBX8 GPR143 SLC4A2 MAP7D2 CCNI SRSF4 GAMT VAPB PGM5 BTBD3 ALDH9A1 FBXO40 CPED1 TXNIP IRF9 IFI35 JUN MRC2 PCNX2 TIMP3 ST13 KRT27 RXRG XIAP HDAC1 NARF FBXO25 YAP1 ZIC1 MAP3K13 TBR1 OAS2 PXYLP1 CRABP1 TRAF3IP2 CHGA LMNA UPK1B SLC35G1 ACAD11 NFE2L2 GLIPR1 SETBP1 VIM ST3GAL4 GRIA3 STAT1 TBX22 RAB3GAP1 TUBA1C S100A1 ANO6 GBP1 SPTLC3 TRIM5 ELF5 PLD1 LAMA4 PLAT GNAZ SEC11A MDK VCL GRN ZNF804B SP140 TENT5B TRIM36 GSTM4 TAF5L DHX58 CFI FADS6 OXCT1 ACO1 CD63 CD164 ZMYND15 BMPR1A POSTN FZD6 TUBB KRT19 HSF4 CRYZ COL4A6 CDC50B ALOX5AP COL11A1 GRIP1 GULP1 FMO2 PRDX5 PRELP DDR2 RGS6 IL11RA CST7 CMYA5 ZNF622 PDIA3 F13A1 NR1D2 CTSS MYH9 FGFR1 PAPSS2 TLN1 RLBP1 LIN7A CCL11 MRPL28 FKBP9 KCNK10 TFPI2 ARK2C SLC1A1 NOC4L SUCLG2 RELL1 MCAT TMED7 RXRB TOM1L1 ATP1A4 ANXA2 NPEPPS ELAVL2 TSHZ3 SAT1 FMO4 ID1 TP53BP2 ADH4 C3 RSAD2 AGPAT2 ANGPTL7 CFH
Column: 12035_2022_3046_MOESM2_ESM.xlsx-Darbellay_et_al_2017-Symbol
Caption: corrected p-value < 0.05, after control for the false discovery ratio (FDR) (Supplementary Table **2**)  Supplementary file2 (XLSX 161 KB)

Paper: PMC9549063
